Paper: PMC8650073
Gene lists read by software from the paper's tables and supplementary files (Rummagene). Names were converted to human gene symbols, whatever the organism studied; row order is not kept.

Column: sgab012_suppl_Supplementary_Table_S1.docx-0-Unnamed_0
Caption: related to each other, representing a network deserving to be dissected in future studies (**supplementary table 1**)  Click here for additional data file
Genes (5): B2M, IFNA1, IL10, IL17A, IL6
